Paper: PMC11578966
Source: Rummagene, which extracts columns of genes from supplementary tables. Genes are given as human symbols even where the study used another organism, and not in the table's order.

Column: Table1.xlsx-Table1-Table1_125_DEGs_between_the_two_subtypes_of_NB_samples
Genes (117): A2M, ABCA6, ABI3BP, AHR, ALDH1A1, ALOX5AP, ANXA1, AOAH, APOD, ARHGAP15, ARHGDIB, ARHGEF6, BIRC3, C1R, C1S, C1orf162, C3, C3AR1, C7, CASP1, CCDC80, CCL18, CCL19, CCL2, CCL21, CCND2, CCR1, CCR7, CD14, CD163, CD180, CD2, CD37, CD3D, CD3E, CD3G, CD4, CD48, CD52, CD53, CD69, CD74, CD96, CFH, CNN2, COL14A1, CSF1R, CTSC, CTSH, CTSK, CTSS, CX3CR1, CXCL10, CXCL11, CXCL12, CXCL13, CXCL9, CYBB, CYBRD1, CYSLTR1, DAB2, DCN, DENND2D, DOCK2, DOCK8, EFEMP1, EMP3, ETS1, EVI2A, EVI2B, F13A1, FBLN5, FCER1G, FCGR2A, FCMR, FGL2, FPR3, FYB1, GAL, GAPT, GBP1, GIMAP2, GIMAP4, GIMAP5, GIMAP7, GLIPR1, GMFG, GPNMB, GPR171, GPR174, GPR65, GZMK, IFI16, IFI30, IFI44L, IFIT3, IFITM1, IGF1, IL13RA1, IL1R1, IL2RG, IL7R, IRF8, ISLR, ITK, JAML, JCHAIN, KCNH5, KLRK1, LAIR1, LAPTM5, LCP1, LCP2, LEF1, NOTCH2, SCIMP, SELENOP
